Paper: PMC12082164
Source: Rummagene, which extracts columns of genes from supplementary tables. Genes are given as human symbols even where the study used another organism, and not in the table's order.

Column: BNEO_NEO-2024-000257-mmc1.pdf-0-Gene_Symbol; BNEO_NEO-2024-000257-mmc1.pdf-0-Ensembl_Gene_ID
Genes (51): DNMT3A CEBPA GNAS IKZF1 FANCA BCORL1 ANKRD26 ASXL1 FANCD2 FANCF FANCI CBLB GNB1 CBL ETNK1 DDX41 EZH2 CBLC CUX1 DNMT3B ETV6 DNAJC21 CALR JAK2 FANCL BCOR FANCG CDKN2A HRAS ABL1 IRF1 BRCC3 EFL1 FANCM BRCA1 IDH1 ALAS2 GATA2 DKC1 BRAF IDH2 CSF3R FANCC ATRX GATA1 FLT3 BRCA2 FANCE FANCB BRIP1 FBXW7

Column: BNEO_NEO-2024-000257-mmc1.pdf-1-JAK3; BNEO_NEO-2024-000257-mmc1.pdf-1-ENSG00000105639
Genes (43): STAG2 PTEN SAMD9 NPM1 NRAS SH2B3 KMT2A SLX4 KRAS RTEL1 PRPF8 RBBP6 NOTCH1 TET2 SBDS SAMD9L U2AF1 NF1 WT1 SRSF2 PALB2 U2AF2 STAT3 TP53 SRP72 MYD88 SETBP1 KIT SMC1A TERT PTPN11 RUNX1 STAT5B PDGFRA SMC3 SF3B1 LUC7L2 PPM1D RAD21 PHF6 ZRSR2 MPL KDM6A
